Paper: PMC11381545
Source: Rummagene, which extracts columns of genes from supplementary tables. Genes are given as human symbols even where the study used another organism, and not in the table's order.

Column: 41522_2024_561_MOESM3_ESM.xlsx-S_Table_8-statistics_of_association_between_inflow_outflow_species_populations_and_proteomics
Genes (9): CCL19, CCL2, CDCP1, DDC, DSG4, GZMA, ITM2A, LRRN1, MSR1
